Paper: PMC10711010
Gene lists read by software from the paper's tables and supplementary files (Rummagene). Names were converted to human gene symbols, whatever the organism studied; row order is not kept.

Column: 41598_2023_49110_MOESM1_ESM.docx-1-Gene
Caption: used as an internal control. The sequence of primers is shown in Supplementary table **S1**  Supplementary Information 1
Genes (10): GBP1, SEPTIN7, MEIS3, UBQLN4, DUSP5, UQCRFS1, NAMPT, PDE4DIP, CKAP2L, RPL15
